Gene lists read by software from the paper's tables and supplementary files (Rummagene). Names were converted to human gene symbols, whatever the organism studied; row order is not kept.

Genes (8): IFITM1, OAS2, IFIT1, RIGI, MX1, IFI6, GAPDH, TCEAL1
Column: jf2c08563.nxml-Table_1-gene_target

Paper: PMC10177962
